Paper: PMC11783217
Gene lists read by software from the paper's tables and supplementary files (Rummagene). Names were converted to human gene symbols, whatever the organism studied; row order is not kept.

Column: main.nxml-Table_1-Genes
Genes (6): ACAN, CDKN1A, COL1A1, COL2A1, COL3A1, GAPDH
